Source: Rummagene, which extracts columns of genes from supplementary tables. Genes are given as human symbols even where the study used another organism, and not in the table's order.

Genes (187): MYPOP, ZNF280B, L3MBTL1, SPRED3, MCOLN1, CIAPIN1, HOMER2, TLK2, LMTK3, IPO5, APC2, LHB, TP53TG3D, GTSE1, MOV10L1, UBL3, EFTUD2, SIRAL2, SERP2, MFSD11, ZNF329, SCML2, NYNRIN, EPX, TOM1L1, COPS2, PRDM4, TGM1, TMLHE, GID4, ITPKA, MESP2, CLTCL1, SLC1A6, PPP1R16B, ZNF208, NRSN2, INO80C, PPEF1, LIPC, ZNF493, STMN3, TNK1, KRT86, ZNF549, NKPD1, TM9SF2, UBOX5, KIAA0513, MAGIX, CITED1, MYH10, SUCLA2, AP3B2, PLD3, FBXL19, KCNK15, MN1, ARHGAP36, SSTR1, TRIM72, CMIP, SS18L1, NF1, ELAC2, HEXIM2, FERRY3, APP, TBC1D8B, PITPNM3, TIPE1, RPGRIP1L, SAMD15, SLC8A3, CACNG3, AP2B1, ADISSP, RASL10B, FNDC3A, MTUS2, SYN3, ABAT, MCTS2, NUP93, CDKN2D, DUT, GDAP1L1, ACYP1, ZNF304, CFAP410, ITFG1, RNFT2, MTHFD1, SIAH3, EDC4, SPTBN4, DUOX2, RPP25, TPM1, NDN, NPTXR, RTN4RL1, ZSCAN22, ATP2B3, NALF2, NUMBL, CSNK2A1, TOMM40, ACTR6, CFAP61, PSPN, GGNBP2, KCNH4, HNRNPL, NPIPA7, TMED8, U2AF1, SHANK3, ZFY, MAPK8IP3, CNFN, SEMA6B, CLCN4, SRSF6, ZNF582, CCR10, UBE3B, PRMT7, LRRC28, ACVR1B, GIT1, FGD1, NAPA, MEIOB, TTC7B, SNPH, CHODL, BLCAP, CDH7, STOML1, MGAT5B, EIF2S3, ZDHHC22, C19orf73, OPA3, PDPK1, EXOSC6, ZNF48, ZBTB7A, CSNK1D, ISM1, TIMM29, HROB, SCN8A, TERF2, TRAF3, CDK17, PGAM5, NAP1L2, KLK7, GPR173, PLCB1, REXO1, PDXDC1, MAPRE2, ADAMTS10, SKOR1, PPP1R12C, CAMTA2, CFAP119, SSBP4, RAB9B, CSNK1G2, PRPS2, THAP11, CHM, SERINC3, SEZ6L2, TLE6, PEG3, ARMC7, UQCC1, TUBGCP4, SYT5, FOSB, TBCEL, KRABD4
Column: elife-70779-fig8-data2.xlsx-Raw_enrichment_results-Unnamed_1172
Caption: of the adjusted p-value of each term. See also Figure 8—source data 1 and **Figure 8—source data 2**  Enrichment results of the genes in the consensus module (colored ‘turquoise’)

Genes (185): PHLDB3, SLC39A6, ANKLE2, CDADC1, KRT81, KATNAL1, MGAT5B, PKIG, NOB1, SMARCA4, APAF1, KLK10, HLF, FTO, LTK, ZFP3, SIRPB1, NPIPA9, TOM1, ESRRB, STK24, TIPE1, ZIK1, SYNGR3, FAHD1, KCTD13, PPFIA3, CLPTM1, RPS6KA5, TTC9, TAMALIN, NNAT, RS1, BLOC1S3, STK26, REX1BD, TASP1, TINCR, GAS7, TP53BP1, CERK, GNAZ, RAD51AP1, POLR2C, AKAP8, ZFP90, PDHA1, PHKB, BRSK1, PDK3, GNPTAB, ZNF681, NOVA2, CABLES2, CARM1, PDXK, CORO2B, KIAA0753, DDX28, TOP1, AHSA1, GIT2, RRN3, SLC9A7, CACNA1F, C19orf73, PLCXD1, TMEM186, CAMSAP3, HCCS, ZNF304, FLYWCH1, RORA, CYB561, LRRC37B, LTBP4, GALK2, ZCCHC18, PLK5, INSM1, FASTKD5, PCCA, AMN, FITM2, RINL, PAK3, CERS3, SUMO3, ZNF91, BTBD2, L3MBTL1, NMT1, DHRS11, DOK6, NHSL2, RIMS4, DMWD, STX1B, RABGGTA, CDC25B, SPAG4, SNRPN, TRIB3, MACROD2, STXBP6, SLC6A4, SEPTIN5, FMNL1, JPT1, ZNF559-ZNF177, TK1, TRAPPC2, CAPN12, FAM110A, SPRY3, TSPOAP1, GDPGP1, FIGNL2, NLGN2, ZNF749, ARL2BP, ATRX, SAMD15, DRG2, PYDC1, WSCD2, SULT2B1, ATP6V0A1, INO80C, AARS1, ISLR2, ZNF324B, HRK, RTN2, ERICH6B, ZXDB, AFG2B, ZNF541, ZNF667, TLE5, LAMP5, TM9SF4, RWDD2B, SEC23A, SYT5, PABPC1L2B, DNAJC5, DPH1, TECTA, FOXK2, C16orf95, NUDT15, TSPYL2, HIPK4, ZBTB25, SLC7A1, PDZD4, CBX6, GGNBP2, ZKSCAN2, NCAM2, CREB3L3, CRB3, COX10, SUCLA2, TMUB2, CDH13, FBXL19, CA12, PANX2, PITPNB, PTPRS, TMEM63C, TOX2, SCAMP5, EDC4, HOMER2, VPS35, EGLN2, CNTNAP1, ZNF544, NAP1L3, KLF16, RYR1, BTBD1
Column: elife-70779-fig8-data2.xlsx-Raw_enrichment_results-Unnamed_1173
Caption: of the adjusted p-value of each term. See also Figure 8—source data 1 and **Figure 8—source data 2**  Enrichment results of the genes in the consensus module (colored ‘turquoise’)

Genes (184): ADAMTS5, HS3ST3B1, NUDT15, NR4A1, DHRS11, ZNF774, YIPF2, AKAP5, FBXO31, SLX9, DOK4, ZNF772, SH3KBP1, BCR, ZNF749, PPFIA3, DNASE1L1, SLC35G6, RHOT1, FAM133A, SLC39A6, SC5D, XK, TMEM59L, MSL3, CD226, CYP1A1, PAK5, SPHK2, PGS1, NOVA1, HDX, TMEM74B, MRM1, IRF2BPL, ALG12, CITED1, MNT, NF1, CCT8, CX3CL1, HEXIM1, CSNK1G2, IGFL4, NALCN, PMM2, TBC1D22A, C20orf203, DDX28, BTBD1, SRXN1, WIZ, UBE2L5, RPAP1, NTHL1, DOC2A, ERCC2, TINCR, TRPC5, KREMEN2, LBHD2, B9D2, GRB2, DDX3Y, LOC122526780, SNURF, FBXO27, TOX2, LZTS3, TM6SF1, TPM1, VSTM2B, SART3, UBL3, ANKS1B, GATD3, ARSL, PPM1E, TM9SF2, ATXN7L3, HS6ST2, ALKBH5, AP5S1, ACE, FGD1, NECAB2, SAFB, ERVK3-1, GNA11, ESRP2, OPA3, ATP2A2, HERC1, ZFP28, GLCE, HS3ST4, SCAF1, MPHOSPH8, PTPRT, PABPC1L2A, GPR68, ACVR1B, FBXW8, PCSK2, SIRPA, ZNF530, FBXO22, PPP6R1, NUP88, GNAO1, KRT8, MMD, TUBB4A, ZNF668, HNRNPL, SCO1, PRR36, GID8, PIN1, ZNF843, MOCOS, NGB, ASB7, STX1B, IGLON5, DTWD1, SLC30A4, VAC14, DENND6B, ZCCHC3, GDAP1L1, REXO1, SIAH3, GEMIN7, USP11, FSD1, CDH3, EIF1AX, ZNF675, RAB40B, FNDC3A, CBX7, SPC24, MAP3K14, MAP3K9, YWHAB, TRAPPC6B, ZNF512B, MAP1A, CAPN12, TBC1D8B, XBP1, AP1S2, NUMBL, KPNA3, AARS1, AP3D1, SYNGR3, COASY, RBM12, RASD2, ZNF549, NOP9, ORC6, PARPBP, MYPOP, IL11, ZFY, SPTBN4, TTPAL, NDUFA9, MACROD2, ZSWIM9, AP1M1, BECN1, VSTM2L, ALKBH1, XRCC1, NUDT10, NAPB, NPIPA5, LONP2, GNB1L, ASB12
Column: elife-70779-fig8-data2.xlsx-Raw_enrichment_results-Unnamed_1174
Caption: of the adjusted p-value of each term. See also Figure 8—source data 1 and **Figure 8—source data 2**  Enrichment results of the genes in the consensus module (colored ‘turquoise’)

Genes (179): SLC5A2, NRSN2, SRSF6, TNFSF9, SCRT2, SEL1L, ZC4H2, LRRC37B, KPNA3, RETREG3, BFSP1, RAP1GAP2, EPS15L1, KLHL26, PKMYT1, BLTP3B, NT5DC3, SLC38A8, MAGED2, SYNGR1, ACACA, FGF14, SENP3, LRFN1, CNKSR2, COCH, SUCLA2, CELF5, ZNF711, ZNF286A, PRSS8, TIMM29, ANGPTL6, BMERB1, PHF20, ATP6AP1, TMEM143, MOCOS, NOG, UBE2S, TANGO6, CORO1C, SYS1, KIF23, PSPC1, RBBP7, MRM1, KCNN4, N4BP1, HSPH1, SERINC3, RPAIN, SLC2A11, CCDC88C, PTGES3L, KRT86, ARHGDIG, DLEU7, ADARB1, SLC16A2, ZNF41, EIF5, GDAP1L1, SPTB, LRRC57, FKBP1A, GALNT8, GDE1, FHOD3, ADPRM, ESRP2, FNDC3A, SIPA1L1, DDRGK1, EVPL, FBXO33, NRG4, CPT1C, TBCD, RBFOX2, RAB3D, TAFA5, PLA2G15, ANKEF1, KATNB1, MAPK3, RUNDC3A, AMFR, DNMT3B, ZNF416, ATP1A3, PANK2, AIRE, ZNF726, CALB2, GPC3, TOMM34, KDM8, ZNF470, TMED8, FRMPD4, NYNRIN, BRSK1, CRHR1, HEMK2, MAP7D2, KLF16, DBP, GABRA5, CHRNA4, DIAPH2, LMAN1L, RINL, TM6SF1, PSMD11, HDIP1, ZNF584, PPIP5K1, QPCTL, CA12, ANAPC7, ZNF551, URB1, PCCA, TESC, PRSS36, FRMPD3, TTI1, BTBD2, TVP23B, ARSF, PKD1, NUMBL, CTXN2, HAS1, CIPC, HEXIM2, HAPSTR1, CSNK1G1, POLR1G, DLG4, RCCD1, SLC17A7, JPH3, RTL10, HNRNPL, ST3GAL2, INTS6, KRT18, ZSCAN2, TSPAN7, HSD11B1L, POLR2C, ZNF549, PNMA8B, SAMD10, STK35, SORL1, NUDT11, NRXN3, KATNAL1, CCDC47, KREMEN1, SYNDIG1, SMG8, CCNE1, BLOC1S3, NTHL1, ZCCHC12, LINGO3, PPP5C, TIMP2, UBXN6, TAMALIN, PANX2, TGFBR3L, SLC27A2, SHANK3, RTTN
Column: elife-70779-fig8-data2.xlsx-Raw_enrichment_results-Unnamed_1175
Caption: of the adjusted p-value of each term. See also Figure 8—source data 1 and **Figure 8—source data 2**  Enrichment results of the genes in the consensus module (colored ‘turquoise’)

Genes (183): LRFN1, SACK1G, SPPL2C, DMWD, DHX40, PGAP6, ACTR6, SMARCA4, PSPN, UPB1, CELF4, HPRT1, STK35, DOK4, TEX30, ZNF324B, MGAT3, TCP10L, PIGT, TMPRSS9, FAM110A, HERC1, NOMO3, EGLN2, ZDHHC22, USB1, ATP6AP2, FITM2, EEF1A2, PLPPR2, ZNF530, CSNK1G2, CALM3, UPF3B, MAP1LC3A, THUMPD1, TRIB3, CDK5R1, CDADC1, PANX2, CHGA, PRPS1, B3GLCT, TMEM266, TIMM50, GALR2, ZNF48, UBASH3B, DDX3Y, HAUS2, L3MBTL1, FMNL1, USP51, ZIK1, TADA2A, GPN3, CANT1, FLRT2, CTXN1, ATP7B, RHOT1, QTGAL, PLA2G15, UBE2L5, KRT81, APMAP, ZC3H12B, ATF5, P2RX5, GDI1, FBXO27, ZNF154, FXR2, PRSS36, PTPRS, RGS6, MAGED1, ZNF574, MCOLN1, NAP1L3, LONP1, CALB2, PRPS2, SPRYD3, PITPNM3, RASL10A, ZNF592, ZSCAN2, DLEU7, SLC7A6, TSHZ3, IL11, PKD1, MBTPS2, YBX2, CPLX3, ZNF843, SYNGR4, KLHDC4, CBLN1, CACNG2, REPS2, SEL1L, SKA3, NALCN, KCNA1, SLC35E1, CFAP410, STRN3, DGKE, EIF1AX, PHLPP2, MBTPS1, TUBG1, YWHAB, MARK4, TULP2, GRIN2A, STXBP6, RLIM, FAM171A2, NETO1, FHOD3, SAMD15, TTC19, ZNF835, NUDT21, ATRN, TBC1D3L, SVOP, TCEA2, LRFN5, GPX2, SNAP25, FOSB, HOMER3, KCNS1, RWDD2B, KRABD5, NR4A1, GABPB1, NLGN4X, RNF24, PNMA8A, RNASEH2B, ITFG1, FZR1, RUNDC1, GRIK5, VSTM2B, FNDC3A, GABRG3, ICAM5, ZNF628, SYN1, PPP6R2, LRRC49, LYPD5, RAB26, POLR3F, PCDH19, EPB41L1, HAS3, CKMT1B, ARHGAP44, DUT, PPP2R1A, ACR, PKIG, AP3D1, CLDN6, PCBP3, PRC1, TMC2, MTFMT, TRMT61A, FBXO21, GH1, SLC32A1, GSG1L, HSP90B1, ARVCF, SCAF1
Column: elife-70779-fig8-data2.xlsx-Raw_enrichment_results-Unnamed_1176
Caption: of the adjusted p-value of each term. See also Figure 8—source data 1 and **Figure 8—source data 2**  Enrichment results of the genes in the consensus module (colored ‘turquoise’)

Genes (188): ACOT8, ZNF610, RAB26, CELF4, MED26, SBF1, GLT8D2, KL, ZNF530, ZNF526, NOVA2, MMP15, PRMT7, SV2B, EFNB2, SLC25A41, SERINC3, FGF9, SLC25A23, DACT3, CASKIN1, GRIN2D, ZNF473, ARK2N, CRTAM, KATNB1, DLGAP4, MAGEE2, PLCXD1, SUGP2, CCDC188, CNKSR2, SUMO3, LYSMD2, ELK1, MIEF1, AP5S1, FAM219B, REXO5, KPNA3, KIAA0753, JSRP1, BTBD2, SRXN1, KCNK15, FAM216A, CCDC106, CENPV, SPIN3, UBL4A, MAP3K14, ALPK3, DHDH, PHKB, ZNF821, RSPO4, ACOT9, MFSD12, ACTR5, SGSM1, CAMKK1, STMN3, INTS6, ELAVL1, NALF2, SOCS7, KRABD4, RBM11, ELAVL3, FANCM, SELENOV, HSPH1, CSNK1G1, ENTPD6, GNG7, TMEM62, RBFOX3, TOX3, SLC7A6, MAPT, POLR1G, LINGO1, PRMT1, CHTF8, KCNA5, TSC22D3, NOVA1, UTP14C, KCNS1, GPR179, DENND6B, ZNF587B, GRIK1, PDCD7, FLRT2, BICDL2, SIN3B, TOX2, BAG5, RAB11FIP3, PNMA8B, MAGED4B, APBA2, MLLT1, ZNF134, AKAP1, ZNF689, KCTD17, KRT86, EFNB3, PABIR2, OPA3, CSTF2, TIMM50, C19orf12, SEC23B, RAB15, ISM1, CTU2, AP4S1, MEIOC, NOP56, PYDC1, HSDL1, ZNF267, PTGR3, B9D1, SAFB, ANKRD27, CAMSAP3, GGT7, SYNJ1, COL6A1, STS, KRT8, RAB3D, UBE3B, FGF14, ZNF324, OGFOD1, DMXL2, CDADC1, ASIC2, RHBDL3, NHS, THAP10, LPIN2, DUSP14, FDX2, ANO4, TRIM72, NEXMIF, PRNP, PIGT, ZNF574, UBE2S, NOS1, SBK1, RUSF1, PTRH2, ELAC2, TMSB4Y, MOAP1, RNF157, AP1B1, PEG3, RBBP9, STRC, LRFN1, TUBG2, IGFBP6, DCAF4, TRAPPC2, NGB, ATF7IP2, ZNF45, CACNG5, GALC, NEURL4, COPS2, CYP2A6, RNASEH2B, NBR1, AHSA1, RHOXF1, PHLPP2, CBX8, FAM133A
Column: elife-70779-fig8-data2.xlsx-Raw_enrichment_results-Unnamed_1177
Caption: of the adjusted p-value of each term. See also Figure 8—source data 1 and **Figure 8—source data 2**  Enrichment results of the genes in the consensus module (colored ‘turquoise’)

Genes (187): SLC24A3, ARL2BP, QPCTL, DLEU7, PDE4A, PANK2, KPNA3, DUSP3, ZNF134, KCNC3, ZNF213, ACR, ZNF554, GLG1, B3GLCT, IDH3A, CASKIN1, SLC47A1, CD27, DSN1, GSS, GNAO1, LONP2, ALKBH1, ZNF551, RPP25, TMPRSS6, SCRT2, ATP2A3, ARMC6, ELAVL3, FITM2, GSK3A, LYSMD2, CDT1, GRK3, GALR1, JHY, DNAJC5, DNAJC28, LEO1, NPIPA7, TEKT5, NRIP1, ATRX, TXNRD1, PARP6, ADSL, PTPRA, COCH, CALM3, G6PD, SLX9, SUGT1, RIT2, NTRK3, CILP, CYTH2, FTCD, CHD3, ZCCHC3, NBEA, TDRD12, OCEL1, RTL8C, ASMT, CACNG1, CKMT1A, PRMT7, AP2A1, KSR2, MLST8, PYGB, PRPSAP1, ENTREP2, SPATA7, SOCS7, DIAPH2, EPOP, FAM156A, EPX, ZNF74, GALK2, TEX30, EIF2S3, PKIG, MDGA2, ZNF843, ZNF287, ZNF28, ZFYVE1, AKAIN1, SPIN2B, LDAF1, RAI2, CFAP20, TMEM132E, SULT1A2, SLC25A23, RIMS4, KRT81, INTS6, PPP5C, RHBDL1, SLC23A2, NEFH, NALF1, ACSL4, SLC9A7, GIT2, SYS1, CBX8, DRP2, MAPK8IP2, PIP5K1C, NAA20, PPTC7, CRHR1, ZNF222, TIAM1, GALC, ACOT8, TP53TG3D, ZNF821, ZNF267, TMEM255A, TMED8, DYRK1B, TMEM74B, COX10, ADAM11, PIF1, TASP1, GNPTAB, UNC79, HSD11B1L, CCNDBP1, GPHN, CBX4, ST8SIA2, PRR36, LIN7B, KLHL34, LOC122526780, AKAP6, CA4, CTSA, SHROOM2, CFAP119, FOSB, ARL17A, EPN1, ARK2C, PSPN, CYP2A7, STRN4, DLG3, PPP1R16B, NLGN4Y, PPP1R13B, AP3D1, TMEM38A, MYG1, ZNF628, ZNF559-ZNF177, C17orf75, ECSIT, THOP1, CRB3, USB1, KRT18, FTSJ1, ADAD2, SELENOV, ZNF304, CCNE1, SYAP1, SMPD3, TNK1, ZDHHC15, UTP4, DEDD2, ZNF814, UBOX5, TMEM272, CCR10, SACS
Column: elife-70779-fig8-data2.xlsx-Raw_enrichment_results-Unnamed_1178
Caption: of the adjusted p-value of each term. See also Figure 8—source data 1 and **Figure 8—source data 2**  Enrichment results of the genes in the consensus module (colored ‘turquoise’)

Genes (188): CFAP61, ZNF653, VAMP1, ZNF551, TIMM8A, SCML2, SCAMP5, PIP4K2B, ASPHD2, DET1, TP53TG3D, RUSF1, MTFMT, HSPA8, SLC25A23, N4BP1, MAPK6, AKAP10, HUNK, MACROD2, PDK3, ZNF57, IKBKG, SCARF2, B9D2, ZNF554, MMP24OS, CBX4, ZSCAN1, CCDC144A, NLGN2, ARK2N, LIG4, MAPT, LIG3, GPR173, SNPH, HACD3, IGF1, APPBP2, UBE2O, EID2B, CNTNAP1, SHANK3, TDRD9, NPIPA9, THOC5, SEL1L, SSTR3, ABHD8, TJP3, ZMYM3, MESP2, USP25, CBFA2T3, CRYM, ZNF587B, ZNF526, TSPOAP1, WDR76, GART, SACK1D, C19orf73, SIN3B, TMOD2, DTWD1, FASTKD5, LONP1, WFDC1, PRPS2, GINS1, ZSWIM3, DACT3, TRPC5, SAMD10, PSMC4, LINGO3, ZSCAN29, KCNG2, DNAAF2, TMEM272, WFDC2, ZNF154, ATP2A2, PGP, FRY, NSF, PSMD12, TVP23A, ZNRF1, BOLA2, AMFR, EPOP, ATF5, ZNF468, DLEU7, HS3ST3B1, FAM110A, PCNT, MPP3, NIP7, SMIM10L2A, MBTPS2, ZFP28, GRIA3, ST8SIA5, KCNK15, ZNF562, RNF24, FAM174B, PLCXD1, EID3, TGFBR3L, ZXDB, DNAJA4, FAAP24, ARSL, AVP, TRIB3, RFC5, PORCN, SLC25A17, ZFP90, RPS6KA6, SPATA7, PSMD7, CDS2, YWHAB, RNASEH2B, VPS35, CUX2, CALCOCO1, CPAP, SPRYD3, ARIH1, DMWD, NSMCE3, PGK1, TSHZ3, SRP54, BORCS8, EPB41L3, ATP7B, WDR24, RBBP7, EIF2S1, STRN3, CDKN2D, ZNF335, TMEM145, EPN1, SMPD3, YBX2, CNMD, CSNK2A2, CDK16, PSMD11, RIOX1, PCDH19, NNAT, RTN2, KCNAB3, FBXL19, UBE2G1, ZNF441, TUBB4A, FKRP, EFNB2, ZNF263, LMTK3, CX3CL1, KDM5D, DCLK1, EFTUD2, OTUB2, GARIN5A, KRT8, SAMD15, ZNF749, INSM1, CRB3, ZNF223, ADARB1, MLST8, SGSH, PNMA8A, TTC8, MMP15
Column: elife-70779-fig8-data2.xlsx-Raw_enrichment_results-Unnamed_1179
Caption: of the adjusted p-value of each term. See also Figure 8—source data 1 and **Figure 8—source data 2**  Enrichment results of the genes in the consensus module (colored ‘turquoise’)

Genes (186): NT5DC3, FBXO22, EEF2K, PGP, MIS18A, HES7, HDIP1, ARHGAP35, USP11, NUDT21, KRT18, BRAP, SLC17A7, SLC26A11, HDX, ZNF154, ECSIT, MYPOP, TRMT2B, GINS3, BBS4, MEAK7, SLC9A6, SPAG4, TOMM34, LANCL3, MLLT1, ZNF556, RALBP1, WSB2, RNASEH2B, CFAP20, ST13, CLMP, MAGED2, BCL2L10, PNMA8B, LASP1, ACOT9, RNPS1, SULT1A4, CBLN1, PLD6, NAPB, PPM1E, IRS2, TP53TG3D, REPS2, TMEM121B, ZNF711, FLRT2, SLC35G6, CHGB, HDHD2, ARSL, RSPO4, GOLGA8H, NHSL2, GSK3A, NPAS1, TOP1, CLEC16A, ZNF77, PIP4K2B, GLA, CHODL, SLC5A3, SORD, PCSK2, CARM1, ZNF233, GDPGP1, ZNF546, DDX24, CDK5R1, STS, INSM1, XIAP, MEGF8, GLG1, AP4S1, PCDH8, BCAS3, PDCD7, WNT3, TUBB4A, OPA3, ATP8A2, ZNF772, ANAPC7, ELFN2, HTR2C, PTGES3L, FKBP1A, ZSCAN1, GPATCH1, ARSG, SNAPC2, ASB12, ZNF845, SOHLH2, ZNF69, RAD51D, ASPG, MPP2, GNG7, KRABD5, CABP7, TDP1, CBX5, ZNF671, VSTM2L, OR2C1, MESP1, STX1B, GTPBP3, PIN1, TRAPPC2, SLC41A2, MAP2K1, ZFP90, LZTS3, CDH3, NCAN, SRXN1, SLC66A2, ADAT1, OCEL1, CRABP1, MATK, TUBGCP4, TERF2, ATP1A3, USP22, INTS6, ZNF470, NALF1, LRRC28, ZSCAN5B, MPP1, CYGB, IGFBP6, ARK2C, ADRA1D, FBXL16, PLCXD1, ZNF286A, ALG11, NEURL4, ATP7B, ORC6, DYRK1B, MN1, INSM2, TNFSF9, TMEM229B, KLHL22, SLC27A2, ZSCAN18, RIMS4, TCEA2, NANP, CRB3, TBC1D16, CTSA, SULT2B1, ANKRD27, IFFO1, CDKL5, ACOT4, LRRC4B, ZNF473, TTC8, KL, YWHAB, LEO1, AHSA1, CIAPIN1, LRRC37A2, PCBP3, EBP, NMT1, SLC12A5, VCPKMT, SPNS2, ZNF778
Column: elife-70779-fig8-data2.xlsx-Raw_enrichment_results-Unnamed_1180
Caption: of the adjusted p-value of each term. See also Figure 8—source data 1 and **Figure 8—source data 2**  Enrichment results of the genes in the consensus module (colored ‘turquoise’)

Genes (189): ENDOV, GPN3, NPEPPS, PNMA1, RASL10B, TNFSF9, CCDC157, TMEM35A, SPHK2, EIF2S3, LASP1NB, NBEA, DMWD, SNN, TANGO6, SEL1L, MAPK6, CTXN1, POLR3F, METTL2A, ARL17A, ZNF587B, SYNJ1, ZNF671, LYSMD4, TRO, VAPA, ASMTL, DOK4, ZNF69, TOMM34, RALGAPA1, GDE1, SGSH, DIAPH2, MESP2, ZNF711, VAMP2, SLC25A41, YIPF2, POLR2A, DNAAF9, PDE1B, ST8SIA5, PPP4R4, TMEM132E, JMJD6, MCOLN1, CDKL1, ZNF267, WDR88, CCNA1, RNPS1, NCAM2, MYG1, ZNF630, GNG13, FLCN, SSTR2, KLK10, NOVA2, NEUROD2, C12orf75, SPATC1L, PITPNB, LASP1, DIRAS1, SCAF1, ATP7B, OGFOD1, G6PC3, HECTD4, PRNP, LIG4, CDH3, ARSF, CALM3, MYADM, PTPRT, ZWILCH, AR, GARIN5A, PIANP, NETO2, GALC, DUOX2, SYNDIG1, VAT1L, DYM, TM6SF2, GABPB1, ALG11, HCN4, TMEM266, AP1S2, ZNF57, GOT2, USP10, ZNF668, GRAMD1B, ZNF335, NOB1, TNK1, TLE6, CSNK2A2, PEX26, SHROOM2, NPIPB12, CPNE7, PHLDB3, SCML2, YWHAB, CHAF1B, PDXP, SMIM17, ZNF549, MYBBP1A, ABCA3, RBM12, GRIK5, ARHGEF7, XKR7, PI4KA, CDH22, ZSCAN5A, TDP1, SHFL, NPAS1, TAOK3, NOS2, ZNRF1, PSMC4, ARG2, OTUD7A, ZNF878, ZFR2, CITED1, ZNF780B, AKAP6, CKAP2, DDRGK1, HDIP1, SLC12A5, PDHA1, TUBB4A, SPRYD3, RNF6, TRIM37, GNB5, ZNF774, RBFA, ACBD4, HSP90B1, ATP6AP2, SMARCA1, ZNF229, IFT38, RUNDC1, FGF13, ZSCAN18, TMEM74B, L3MBTL2, PAFAH1B3, TTC19, MEIS3, ZNF329, CHRNA5, IL13RA2, ARMCX3, PSMC1, SLC32A1, POLR3E, VPS35, CEP170B, TDRD12, BABAM1, TBC1D25, OPRL1, PIGT, SIRPA, TRMT6, TP53BP1, SCRT2, INTS6, HEATR3, OLFM4, UNC13A, BRCC3, HACD3
Column: elife-70779-fig8-data2.xlsx-Raw_enrichment_results-Unnamed_1181
Caption: of the adjusted p-value of each term. See also Figure 8—source data 1 and **Figure 8—source data 2**  Enrichment results of the genes in the consensus module (colored ‘turquoise’)

Genes (187): ELAVL1, PSMC1, TMLHE, MFSD11, TMEM97, MYO5A, SPATA7, LCTL, CCL3, PLXDC1, RBBP9, SEC14L6, SLC5A3, MCOLN1, NPTX1, PPP1R1A, NBR1, PABPC1L2B, NSF, HDHD2, CX3CL1, ATRN, DRP2, CALM1, GALR3, WFDC2, BEX5, NPTN, ALG11, ENTPD6, SH3KBP1, GSK3A, FXR2, NLGN2, EXOSC6, ZNF546, BBC3, ADNP2, ANGPTL6, MAP1A, TNFSF9, PCNT, MYPOP, SLC25A23, MED9, CDR2, SNPH, SUGT1, RANGAP1, GDPGP1, TLE5, TOMM40, TOX3, HCCS, XK, SNAP29, KPNB1, CHM, FTSJ1, MAZ, ATL1, HDAC5, ABCA3, CDH22, MYO5B, SLC26A11, FANCA, MAP2K1, TOMM34, TEX29, UNC45A, CALCOCO1, NETO2, KPTN, RPH3A, STK35, ATCAY, CENPV, SLC12A5, CKAP2, SCN3B, LRRN4, DNAAF9, CDH8, IGFBP6, KIAA0513, COG1, TRIM72, GLT8D2, NDRG4, PRR19, WDR44, XPNPEP2, DBP, ZNF830, HAS3, ZNF544, PTMS, TLK2, FLRT2, SIM2, SUDS3, ACTN1, DACT3, NUAK1, PFAS, ZNF410, ZNF77, CACNA1H, ITFG1, ZNF329, CAMSAP3, PIGT, XRCC1, PGAP3, TXNDC11, WDR88, TMEM272, ALOX15, ZNF416, PRMT1, BRMS1L, CERS3, ZNF563, HEXIM1, KRABD4, KIF3B, ASPDH, IGLON5, KREMEN1, TUBA8, KATNB1, MAB21L1, THOP1, ZNF587B, CHRNA3, SRSF6, SRP54, PCDH20, YJEFN3, MAGEH1, CDK8, SHF, ZNF780A, ABHD8, PEAK1, ACTR5, CDKL5, ZFP1, APMAP, GPI, PRKCG, THUMPD1, NAPG, IRS2, NLRC3, NALF2, ORC6, TIMM29, FAM216A, TUNAR, SLC23A2, ZNF582, FAM110A, CCNF, ZNF878, MAP1S, AHNAK2, ZNF814, MCF2, PCDH19, PEG3, SHROOM2, LOC102724200, PPP5C, BCL2L10, GDPD1, TP53RK, PHF20, SYAP1, TP53TG3D, SLC25A15, DMXL2, ADAMTS5, WDR13, CDYL2, CHRNA7
Column: elife-70779-fig8-data2.xlsx-Raw_enrichment_results-Unnamed_1182
Caption: of the adjusted p-value of each term. See also Figure 8—source data 1 and **Figure 8—source data 2**  Enrichment results of the genes in the consensus module (colored ‘turquoise’)

Genes (185): ADAMTS10, ATP7B, RCCD1, PPIP5K1, SRRM4, MCOLN1, GNAL, SEZ6L2, ARL4D, CBX5, LINGO1, UBQLN2, FRMPD4, MSL3, USB1, VPS35, TDP1, ASB7, C2CD4C, CDH22, CSTF2, TXNRD1, ZNF814, AFG2B, STRN4, NAP1L3, GNB5, ZNF649, GALC, RIC8B, GPR162, PABPC1L2A, ZFP28, SLC8A2, ZNF544, RAI1, HDIP1, SLC35E4, CDK16, GNA11, ZNF93, UBE2L3, CNMD, SPIRE2, PAFAH1B3, TMUB2, GGNBP2, TBKBP1, PYGB, BEAN1, RPTOR, TTC9B, TLE6, NOVA2, NIN, WFDC2, CAMSAP3, AAGAB, INSL3, NOP56, CES5A, CHTF8, SIAE, MGAT5B, ANKRD54, ADISSP, IRGQ, ENTPD6, FAM161B, KLHL1, SPRY3, PDHA1, ZC3H7B, SMARCA4, NAPA, RASL10A, ENDOV, TSPAN7, ESYT1, NONO, ERVK3-1, ITFG1, HLCS, RSPO4, GLTPD2, ZC3H7A, SACK1D, BMP2, LYSMD2, NMRK2, ICAM5, ACOT8, GEMIN7, PGRMC1, CCNF, TPSB2, DTX1, REXO5, SUGT1, POLR2A, CD276, UNC13C, DCLK1, SOX1, SHANK1, PORCN, WNT3, IL17RA, PCSK1N, ZNF780B, SSTR1, ZWILCH, SEC23B, CACNB1, PNMA8C, TMEM191B, PDCD2L, ZIK1, DOP1B, PSMD3, INSM2, RASGRF1, TIMM8A, RAB37, CACNG8, KBTBD6, GPRASP1, DDA1, MYG1, CENPN, TTC7B, ZNF774, JAG2, NDEL1, ZNF563, POLR2C, SHBG, CKAP2, CNKSR2, ATRN, TMEM145, HS3ST2, DHPS, LIG3, UTP14A, CPT1C, ARHGEF7, AFF2, KCNS1, ZNF556, FMNL1, RBBP7, FMN1, AARS1, PPTC7, MBD1, PYDC1, CALM1, ZNF749, PHKB, C14orf132, YPEL2, FKBP1A, VMA12, GOT2, GALNT16, EPB41L1, CTIF, SLX4, GPI, CDS2, LOC102724594, VAT1L, ZNF287, CLEC4G, L3MBTL1, TEDC2, C20orf203, WASF3, SULF2, TANC2, HEMK2, CRB3, CA11, GSE1
Column: elife-70779-fig8-data2.xlsx-Raw_enrichment_results-Unnamed_1183
Caption: of the adjusted p-value of each term. See also Figure 8—source data 1 and **Figure 8—source data 2**  Enrichment results of the genes in the consensus module (colored ‘turquoise’)

Genes (186): MRPL10, IGFL4, TRAP1, INSYN1, CUX2, ZSWIM9, ZFY, SIRPA, CTSA, YPEL1, TOP1, CNFN, C15orf61, ZSWIM3, ZNF229, TTC7B, ZBTB7A, NUDT14, P3H3, SUGT1, TUBB4A, USP31, NOPCHAP1, UTP4, TMEM121B, ZNF615, SPC24, FBXW9, ATXN7L3, EFNB3, TRMT2B, DRG2, SLC39A9, ZNF780A, ITFG1, UBE2I, COQ6, FDX2, TM2D3, TEF, KCNH6, PABPC1L2B, ZNF530, DACH1, ZNF57, DYRK1A, DDX54, KLK5, LIPG, ZNF470, CLTC, CHAF1B, CHIC1, DHRS11, RPS6KA5, PRPS2, RPS6KA3, VAC14, RSL1D1, N4BP1, TK1, ALG11, SLC24A3, CMTM1, FAM133A, ACOT8, SEC23A, CCDC144A, STEEP1, CDYL2, AP1B1, DLGAP4, PCDH8, ZNF843, TOX2, ABTB3, ZSCAN22, PPP1R37, TCF25, NRGN, ABHD12B, USP11, RAD51D, SKA1, DGCR6, PYGB, KCNN1, MINK1, ADISSP, PDCD2L, FUT1, RCCD1, CDH13, ZNF181, BMP2, ZNF132, B4GALT5, NPTX1, TBC1D24, FZR1, KLHL34, CDH8, RPRML, ZSCAN1, CHMP1B, CKMT1B, F7, IDS, RNF41, KBTBD7, PHKB, TMX4, SENP3, CIT, CLEC4G, DRG1, MYH10, PRC1, PLD3, GLA, FADS6, AAGAB, CALM1, SPATA7, TMOD2, IDH3A, MMP15, AP2A1, MSL1, MYO5A, FKRP, SLC35A2, BAIAP2L2, RBM11, SPIN3, ZIK1, GPR12, ZNF66, SLC25A14, UNC13A, TMEM74B, GSKIP, SHC2, MEGF8, TEX29, PNMA8A, TIAM1, ZNF317, CASK, LDAF1, SARM1, PDE1B, RALGAPA1, PTPRA, STAC2, ALDH1A2, TLE5, SLC30A4, ERVK3-1, GPRASP2, CDC25B, TEDC2, DUSP3, GINS1, CNMD, SOHLH2, REPS2, MBOAT7, DHPS, PRR36, KCTD13, DOK4, BAIAP2, CALCOCO1, CRHR1, FBXO31, TMED3, NAPA, FRMPD4, SULF2, EBP, GNAO1, SLC12A6, ORC6, PTGIS, DNMT3B
Column: elife-70779-fig8-data2.xlsx-Raw_enrichment_results-Unnamed_1184
Caption: of the adjusted p-value of each term. See also Figure 8—source data 1 and **Figure 8—source data 2**  Enrichment results of the genes in the consensus module (colored ‘turquoise’)

Genes (183): USP12, RUNDC3A, SPATA2, PLEKHD1, MRM1, TUBA8, NIP7, PPP2R1A, MAPK1, DESI1, ZNF134, CBX5, KCNB1, SPPL2C, SLC9A7, TIMM8A, CDC25B, TMC2, GNB3, PTCHD1, OR7D2, TULP2, MADCAM1, BTBD6, SIM2, CNFN, DOC2A, EIF4ENIF1, AMER1, HUNK, NECAB3, NLE1, PIM2, ZNF181, ZSCAN18, PRPS2, GINS1, PRDM4, TTC8, TBKBP1, CCNA1, SLC12A5, NDRG3, RPTOR, CALB2, MPP3, TTC7B, VPS33B, RITA1, AMFR, EXOC3L2, MCOLN1, SEPTIN6, WIPF2, DGCR2, CMTM4, PLD3, B4GALT5, FBXL20, C17orf107, AP5S1, BAIAP3, KATNB1, MZT1, KLHL1, LIN52, GPRASP3, C12orf75, MTRF1, ZNF41, ZNF584, CNKSR2, NPAS1, ATP6V0C, HDIP1, ZSWIM3, PTPRT, ARHGAP36, LZTS3, EARS2, RPS6KA5, CARM1, TMEM143, MC1R, LONP2, VRK1, LENG9, KCTD2, NEFH, CORO7, PABPC1L2A, PVALEF, PRR36, PLPPR2, PCDH8, DIAPH2, CENPN, PHKB, TGFBR3L, BEAN1, MFSD12, GDAP1L1, ZNF77, TBC1D25, JPH3, IGLON5, MAMLD1, TNPO2, TTC9B, PKNOX2, CBLN1, PLCB1, GPR68, HIPK4, ZNF335, ARPP19, MINAR1, CKMT1A, NANP, PLD6, ZNF671, PNMA8B, BRMS1L, INSM1, GAS7, MYO5B, MAP2K5, NRIP1, NEXMIF, MBD2, KCNJ4, UNC119, PRC1, MAPK6, TERF2, KCNJ6, CRABP1, ATF5, BRAP, NECAB2, GRIN2D, GSPT1, PPP1R1A, TBC1D24, ZNF430, TRAPPC2, CKAP2, RUSF1, CRYM, SP6, AFG3L2, BICDL1, CFAP20, FXR2, SCML2, STOML1, SOX1, CCDC47, PGS1, ADPRHL1, MAST3, ALKBH5, C15orf61, ANKRD52, DMKN, KCNAB3, TMX4, TRAPPC6B, LIPC, PVR, GJD2, MAP1S, ARHGDIG, SMIM17, SNPH, PTRH2, GNA11, CREB3L3, CNMD, TRIM9, CTXN2, ZNF324B, FBXW9
Column: elife-70779-fig8-data2.xlsx-Raw_enrichment_results-Unnamed_1185
Caption: of the adjusted p-value of each term. See also Figure 8—source data 1 and **Figure 8—source data 2**  Enrichment results of the genes in the consensus module (colored ‘turquoise’)

Genes (180): FBXO33, NUAK1, CAMTA2, DNAJA3, UNKL, SORD, ALOXE3, GLA, CD99L2, RPS6KA5, RASL11A, YIPF2, CDH22, MBD1, VSIG10L, ASB12, OTUD5, CLTCL1, UBFD1, CCDC88C, CSNK2A2, NETO2, ISLR2, SHISA9, PHLDB3, DCUN1D2, MPP2, F7, PROSER3, PGAP6, WDR13, BEX1, BEX5, SEH1L, CAMSAP3, FLCN, PTGIS, BCL2L10, CDKL5, USP25, RORA, BAIAP2, RAB35, SYNGR4, PPM1F, AP5S1, N4BP1, MYZAP, MAP1LC3A, RNF113A, PIGS, HEATR3, DACH1, RPS6KA6, PCDH20, CALM3, NPTXR, SLC12A5, CS, TRAPPC2, COPS2, CDIN1, THOC5, PIP5K1C, ELAVL3, ANKRD24, SYNDIG1L, ARHGDIA, NUDT21, TDP1, PLBD2, RASGRF1, NSF, ZNF304, RLIM, CBLN1, EEF2K, TMEM191B, CYTH2, PRDM15, SLC25A15, PKIG, SV2B, TIMP2, PLCB4, PDE1B, CELF5, NOP56, ARMC7, SRC, NANP, PDPK1, MBTPS1, SRSF6, CDC6, GPR68, ST8SIA2, BBC3, TNPO2, FXYD7, PNPO, TLE6, EFNB3, ZNF845, HECTD4, ARNT2, HIPK4, LTBP4, PHLPP2, NEUROD2, ZSCAN1, RAB27B, ELAVL1, KLF5, ACOT9, WSCD2, DUSP14, SEC23A, SNAPC2, PCDH8, GH1, GNG2, SUGT1, ZNF324, PLCB1, MARK4, AP2B1, SYNDIG1, DHDH, HCN2, TTC3, CMTM1, TUBB3, CRIP2, HS6ST2, BCAS4, ZNF551, ZNF562, RNF41, TOMM40, ZNF132, MRPL10, CDK16, MEI1, USP5, KLHL34, DNAAF9, VWA8, MCTS2, ZNF493, STT3A, RTBDN, TMEM35A, KCNN1, AP1S2, CA7, BCL11B, NLRP2, TLCD3B, ZNF473, ERVK3-1, MIS18A, FKBP1A, CDH13, ATP6V0C, SCO1, PIK3R2, TP53TG3D, CCDC177, PRR14L, EXOSC6, KLHDC4, PANK2, MIEF2, TERF2, PLD3, ELK1, USB1, CA4, MEIOC
Column: elife-70779-fig8-data2.xlsx-Raw_enrichment_results-Unnamed_1186
Caption: of the adjusted p-value of each term. See also Figure 8—source data 1 and **Figure 8—source data 2**  Enrichment results of the genes in the consensus module (colored ‘turquoise’)

Genes (185): SULF2, GART, PANK2, ZNF280B, MED9, DGKH, MAST1, HAS1, ZNF575, MYADM, ZNF653, ANKRD52, CALM1, PDHA1, CLPTM1, DUOX2, CTXN1, DYRK1A, LMTK3, HIPK4, DTWD1, ZFP3, PVALEF, CNMD, MZT1, CBX6, ADNP, TRAPPC6B, DCTN5, ST8SIA2, CDH22, CEMIP, NOB1, MEIS2, SHD, CTU2, RNMT, MOCS3, SMPX, GAS6, POLR3E, APPBP2, HES7, EIF2S3, ZNF154, POLRMT, DBF4B, KLHL1, CHODL, NECAB2, ADAMTS10, PGAP3, FZR1, TBC1D3L, PDPK1, SKA1, KRT222, NALF2, GDAP1L1, VPS35, SIRPA, NF2, BLCAP, PCDH20, TCEAL1, CYP1A1, TVP23B, TIMM29, PIGQ, GPC3, SCN4A, LSM12, ZNF749, KIRREL2, DGCR6, LRFN5, GGT7, GARIN5A, WDR7, GLCE, PPP1R1A, ALDOC, CMTM4, GRIA3, FLT3, ZNF584, TIMM8A, ITFG1, SYAP1, WNT3, CDIP1, KCND1, RIC8B, SP6, SLC23A2, RPH3A, LHB, CBLN1, GABRQ, ZNF329, RAB3A, MAFG, ALDH1A2, NUMBL, B4GALT5, MAST3, RBBP7, UCHL3, DACT3, SIRT4, ANKRD34C, ZBTB45, ARMCX1, ZNF821, CHD3, APMAP, FARSA, WDR4, TJP3, CYP46A1, SNAPC2, OGFOD1, TOX3, ZNF91, ACRV1, GRIN2D, ICAM5, GNB5, CLCN7, SPTBN4, GPR137C, SEPTIN5, SART3, CANT1, GLRA2, GEMIN7, RRAD, RIMS4, LTBP2, MIP, SPRING1, TRIP11, ADPRM, MMP15, PAK5, NEXMIF, MAPK3, RPGRIP1L, RASL10B, ZCCHC3, PRR15L, ZG16B, ENO2, ZNF324B, TMSB15A, TM9SF4, CHM, HSDL1, KIF23, AVP, MRTFB, DEF8, AARS1, JPT1, ZNF529, ZNF630, GPR68, DEPDC5, KBTBD6, GINS3, SLC8A2, ATRN, ADPRHL1, TEDC1, TLE5, ERCC2, RDH13, SREBF2, PCSK1N, CCDC88C, TLN2, USP11, SLC8A3, FAM174B, TPX2
Column: elife-70779-fig8-data2.xlsx-Raw_enrichment_results-Unnamed_1187
Caption: of the adjusted p-value of each term. See also Figure 8—source data 1 and **Figure 8—source data 2**  Enrichment results of the genes in the consensus module (colored ‘turquoise’)

Genes (182): SLC5A3, ZNF317, ZNF48, ACYP1, EFTUD2, ST3GAL2, SPRYD4, ZNF541, CACNG5, ESYT1, ENTPD6, BCAS3, HEATR3, PNPO, FSCN2, ESCO1, GNB1L, PDYN, GGNBP2, DACH1, ZNF132, TNFRSF13C, GRIPAP1, SLC9A5, NOTUM, KCNG1, BLOC1S3, ARMCX2, PRKCG, MYO5A, BMP2, BCAS4, FANCM, KBTBD7, FLYWCH1, YWHAB, ST8SIA3, CELF5, XKR7, CLTCL1, RAI1, MFSD12, CS, AARS1, DNMT3B, AFG2B, ORC6, DTX1, KLF5, MEAK7, SPTBN4, FKRP, NDRG4, KCNAB3, CHP2, SLC27A2, C19orf73, KCND1, TMED3, ZNF549, GATC, KRT23, ZNF649, KIF23, CDT1, RBP5, TTC7B, EGLN2, SH3KBP1, AKAP11, PATE2, PIK3R2, MAPK8IP3, DCC, EML1, TLNRD1, LTBP4, FGF22, MAGEE2, FOSB, MATK, ADISSP, VSTM2L, MAP2K4, GNPNAT1, CBX7, SLC38A8, LRRC49, TRIP11, ZNF671, SMARCA4, CALR, CORO1C, GEMIN7, KCNJ14, DIAPH2, MAGEL2, ZCCHC3, DCUN1D2, XRCC1, STRN4, NUP88, UBE2Z, PDE4C, RAB40C, PNMA3, LRRC28, TPM1, LMAN1L, FSD1, EPS8L1, CFAP20, FARSA, CHAMP1, LMO7, ECSIT, ZNF567, XIAP, ZNF675, SOCS7, B9D1, VAMP2, RPRML, LZTS3, PARN, TRIB3, FITM2, FBXO33, CA11, CA7, RBFOX3, PTCHD1, ABTB3, FTSJ1, RORA, NONO, REPS2, KCNB1, GGA3, RNF24, CCDC88C, G6PC3, FAM222B, ZNF382, YWHAH, PSMD3, LGMN, RTL8B, MGRN1, RSPH14, RPGRIP1L, MTUS2, PHKB, NCAM2, SULF2, ZG16B, ZGLP1, ELAVL1, GSS, CABP7, FAM174B, PCDH8, ARMCX5, ASPDH, RBBP7, ZNF324, ZNF41, AP1S2, MED6, SNAP25, LANCL3, ZNF544, KCNJ6, ZNRF1, NUP93, SPRED1, HS3ST2, RNFT2, KLHL1, ANKEF1, PKNOX1, FTO
Column: elife-70779-fig8-data2.xlsx-Raw_enrichment_results-Unnamed_1188
Caption: of the adjusted p-value of each term. See also Figure 8—source data 1 and **Figure 8—source data 2**  Enrichment results of the genes in the consensus module (colored ‘turquoise’)

Paper: PMC9005191 (part 103 of 167)
